Paper: PMC8057256
Source: Rummagene, which extracts columns of genes from supplementary tables. Genes are given as human symbols even where the study used another organism, and not in the table's order.

Column: media-2.xlsx-S1-Unnamed_4
Caption: of these two genes (Fig. 1c, Additional file 1: Figure S2, Additional file 2: **Table S1**)
Genes (8): SACM1L, CXCR6, SLC6A20, LZTFL1, FYCO1, CCR9, LIMD1, XCR1
